Paper: PMC12456964
Source: Rummagene, which extracts columns of genes from supplementary tables. Genes are given as human symbols even where the study used another organism, and not in the table's order.

Column: mmc2.xlsx-Individual_motifs-name
Genes (590): ALX3 ARGFX ARNT2 ASCL1 ATF2 ATF3 ATF4 ATF6 ATF7 ATOH7 BACH1 BACH2 BARHL1 BARHL2 BARX1 BARX2 BATF BATF3 BCL6 BCL6B BHLHA15 BHLHE22 BHLHE23 BHLHE40 BHLHE41 BNC2 BSX CDX1 CDX2 CDX4 CEBPA CEBPB CEBPD CEBPE CEBPG CLOCK CREB1 CREB3 CREB3L1 CREB3L4 CREM CTCF CTCFL CUX1 CUX2 DBP DLX1 DLX6 DMRT3 DMRTA1 DMRTA2 DMRTC2 DPRX DRGX DUX4 DUXA E2F1 E2F2 E2F3 E2F4 E2F6 E2F7 E2F8 EBF1 EBF3 EGR1 EGR2 EGR3 EGR4 EHF ELF1 ELF2 ELF3 ELF4 ELK1 ELK3 ELK4 EMX1 EMX2 EN1 EN2 EOMES ERF ESR1 ESR2 ESRRA ESRRB ESX1 ETS1 ETS2 ETV1 ETV2 ETV3 ETV4 ETV5 ETV6 ETV7 EVX1 EVX2 FERD3L FEV FIGLA FLI1 FOS FOSL1 FOSL2 FOXA1 FOXA2 FOXA3 FOXB1 FOXC1 FOXC2 FOXD1 FOXD2 FOXD3 FOXE1 FOXF2 FOXG1 FOXH1 FOXI1 FOXK1 FOXK2 FOXL1 FOXN3 FOXO4 FOXO6 FOXP1 FOXP2 FOXP3 GABPA GATA1 GATA2 GATA4 GATA5 GATA6 GBX1 GBX2 GCM1 GCM2 GFI1 GLI3 GLIS1 GLIS2 GLIS3 GMEB2 GRHL1 GRHL2 GSC GSC2 GSX1 GSX2 HAND2 HES1 HES2 HES5 HES6 HES7 HESX1 HEY1 HEY2 HIC2 HIF1A HINFP HLF HMBOX1 HNF1A HNF1B HNF4A HNF4G HOXA1 HOXA10 HOXA2 HOXA4 HOXA5 HOXA6 HOXA7 HOXA9 HOXB13 HOXB2 HOXB3 HOXB4 HOXB5 HOXB6 HOXB7 HOXB8 HOXB9 HOXC10 HOXC11 HOXC12 HOXC13 HOXC4 HOXC8 HOXC9 HOXD10 HOXD11 HOXD12 HOXD3 HOXD4 HOXD8 HOXD9 HSF1 HSF2 HSF4 IKZF1 INSM1 IRF2 IRF3 IRF4 IRF5 IRF6 IRF7 IRF8 IRF9 ISL2 ISX JDP2 JUN JUNB JUND KLF1 KLF10 KLF11 KLF12 KLF13 KLF14 KLF15 KLF16 KLF17 KLF2 KLF3 KLF4 KLF5 KLF6 KLF7 KLF9 LBX1 LBX2 LHX2 LHX5 LHX6 LHX9 LIN54 LMX1A LMX1B MAF MAFA MAFF MAFK MAX MAZ MEF2A MEF2B MEF2C MEF2D MEIS1 MEIS2 MEIS3 MEOX1 MEOX2 MGA MITF MIXL1 MLX MLXIPL MNT MNX1 MSANTD3 MSC MSX1 MSX2 MTF1 MXI1 MYB MYBL1 MYBL2 MYC MYCN MYF5 MYF6 MYOD1 MYOG MZF1 NEUROD1 NEUROG1 NEUROG2 NFATC3 NFATC4 NFE2 NFIA NFIB NFIC NFIL3 NFIX NFKB1 NFKB2 NFYA NFYB NFYC NHLH1 NHLH2 NKX2-2 NKX2-3 NKX2-4 NKX2-5 NKX2-8 NKX6-1 NKX6-2 NKX6-3 NOTO NR1D1 NR1D2 NR1I2 NR1I3 NR2C1 NR2C2 NR2F1 NR2F2 NR2F6 NR3C1 NR3C2 NR4A1 NR4A2 NR5A1 NR6A1 NRL OLIG1 OLIG2 OLIG3 ONECUT1 ONECUT2 ONECUT3 OSR1 OSR2 OTX1 OTX2 OVOL1 OVOL2 PATZ1 PAX1 PAX2 PAX3 PAX4 PAX5 PAX6 PAX9 PBX1 PBX2 PBX3 PDX1 PHOX2A PHOX2B PITX1 PITX2 PITX3 PKNOX1 PKNOX2 PLAG1 PLAGL2 POU1F1 POU2F1 POU2F2 POU2F3 POU3F1 POU3F2 POU3F3 POU3F4 POU4F1 POU4F2 POU4F3 POU5F1 POU5F1B POU6F1 POU6F2 PPARD PPARG PRDM1 PRDM9 PROP1 PROX1 PRRX1 PRRX2 RARA RARB RARG RAX RAX2 RBPJ REL RELA RELB REST RFX1 RFX2 RFX3 RFX4 RFX5 RFX7 RHOXF1 RORA RORB RORC RREB1 RUNX2 RUNX3 RXRB RXRG SATB1 SCRT1 SCRT2 SHOX SIX1 SIX2 SMAD2 SMAD3 SMAD5 SNAI1 SNAI2 SNAI3 SOHLH2 SOX10 SOX12 SOX13 SOX14 SOX15 SOX18 SOX2 SOX21 SOX4 SOX8 SOX9 SP1 SP2 SP3 SP4 SP5 SP8 SP9 SPDEF SPIB SPIC SREBF1 SREBF2 SRF SRY STAT1 STAT3 TBP TBR1 TBX1 TBX15 TBX18 TBX19 TBX2 TBX20 TBX21 TBX3 TBX4 TBX5 TBXT TCF12 TCF21 TCF3 TCF4 TCF7 TCF7L1 TCF7L2 TCFL5 TEAD1 TEAD2 TEAD3 TEAD4 TEF TFAP2A TFAP2B TFAP2C TFAP2E TFAP4 TFCP2 TFDP1 TFE3 TFEB TFEC TGIF1 TGIF2 TGIF2LX TGIF2LY THAP1 THRA THRB TLX2 TP53 TP63 TP73 TRPS1 TWIST1 UNCX USF1 USF2 VAX1 VAX2 VENTX VEZF1 VSX1 VSX2 XBP1 YY2 ZBED1 ZBED2 ZBTB12 ZBTB14 ZBTB18 ZBTB26 ZBTB32 ZBTB33 ZBTB6 ZBTB7A ZBTB7B ZBTB7C ZEB1 ZFP14 ZFP42 ZFP57 ZIC1 ZIC4 ZIC5 ZIM3 ZKSCAN1 ZKSCAN3 ZKSCAN5 ZNF135 ZNF136 ZNF140 ZNF143 ZNF148 ZNF16 ZNF189 ZNF211 ZNF214 ZNF24 ZNF257 ZNF263 ZNF274 ZNF281 ZNF282 ZNF317 ZNF320 ZNF324 ZNF331 ZNF341 ZNF343 ZNF354A ZNF354C ZNF382 ZNF384 ZNF410 ZNF416 ZNF417 ZNF418 ZNF449 ZNF454 ZNF460 ZNF528 ZNF530 ZNF549 ZNF574 ZNF582 ZNF610 ZNF652 ZNF667 ZNF669 ZNF675 ZNF680 ZNF682 ZNF684 ZNF692 ZNF701 ZNF707 ZNF708 ZNF740 ZNF75D ZNF76 ZNF768 ZNF784 ZNF8 ZNF816 ZNF85 ZNF93 ZSCAN29 ZSCAN31 ZSCAN4
